Paper: PMC3706831 (part 1 of 2)
Source: Rummagene, which extracts columns of genes from supplementary tables. Genes are given as human symbols even where the study used another organism, and not in the table's order.

Column: gm444-S1.XLSX-combined-AA06
Caption: or 'RA vs. NL'. A complete list of DMGs is provided in Additional file **1**  Additional File 1Additional data File 1 is a table listing the three sets of differentially methylated genes  Click here for file
Genes (1978): UHRF1, CAV3, ZFTRAF1, MBNL1, MFSD6L, MYO1G, MSRB3, DALRD3, LY9, SMAD3, FBXO3, ALDH3B1, CCDC22, NCS1, BMAL2, FURIN, NOS3, HIBADH, TLE3, INHA, TBX15, SELENOP, SAMD10, ANGPT1, MS4A3, TRAPPC3, IQCJ, SCPEP1, PRR35, P2RY11, BRD2, OR10A5, CACNA1E, GRM2, ANKRD37, POU5F1, ATP5MGL, RANBP1, ANO7, KLRC2, ICAM4, TRIM66, GDPD3, STAT5A, PARVB, RCC2, SH3RF1, GPC2, GPR183, VAV3, CNTN2, FKBP10, LOXL4, MMP3, C1QB, GPT, NRXN2, EVA1A, MXRA8, TTLL10, ZNF658, CYS1, AP2A2, PCBD1, DDX19B, BMX, ANKRD29, EIF2D, TBPL2, MAF, LRP1B, METAP1, KRTAP16-1, MYL5, MGAT5B, GRM8, QSOX2, CAP2, XKR5, ASB2, TMIE, PPP2R2B, GPSM1, IL33R, MATN2, HK2, GTSF1, SLC7A2, TRAF3IP2, ACP5, NCOA6, CA3, KRT6B, SCN3B, TMEM119, CCDC86, TFF3, SCNN1A, MPC1, SLC17A5, PAQR7, CYTIP, LIMS2, RPL26L1, ME3, BMP6, ADTRP, MSGN1, GNG10, IDO2, SLC22A11, TMEM196, SLC66A3, CDH5, KCNJ14, PDCD1LG2, MYL9, CASKIN2, RNF222, STEAP1B, MALL, GLIPR1, STEAP1, SLC25A38, MT1H, FGF5, MID1, RUFY3, SOD1, CHRAC1, CDSN, KCNA3, CACNG6, MUCL3, S100Z, STARD13, LGI4, CYP1A1, LMBRD1, ADCK5, CKB, TMEM50A, ZP2, TSGA10, GNPDA1, TRPC3, FHL2, VEPH1, LBX2, ERVFRD-1, DHRS3, ARHGEF25, PPP1R18, SLC10A4, STRA6, PAMR1, CYSLTR1, TMOD4, MYL10, SLC30A1, TCIRG1, ACAN, PLEKHG1, CHRNB4, FOXC1, PATL1, LPL, HSD17B14, DMP1, TCAP, SPARCL1, CLEC12A, ESR1, WNT3, MYOC, TMEM45A, FCRL6, HOXC4, SPDYA, PLEKHG5, RNF114, NDUFS2, CDCP2, P2RY2, DRC1, UNC13D, GC, SEC14L3, GIPC1, CCN1, DAOA, HSPA2, POU2AF1, ELF3, SOHLH1, ALPK3, SSC4D, PRG4, KLHDC7A, ZNF638, CNTN6, SYNGR1, TBX6, PAPSS2, NR2E3, BAIAP2L2, DHRS7C, ITIH2, MROH7, OR51E2, CSGALNACT1, PRSS8, TCF23, TUBB2B, TGFB1I1, OXT, CHRM4, CFD, SERF2, COL9A3, CAPZA3, NRG1, GAREM1, TPI1, MAST2, ARHGEF37, KLK11, G6PC1, ZNF280C, SLC9B2, PLCB2, FGR, TMPRSS11E, GCNT1, LIPE, BANP, TAP1, CFAP90, SLC4A7, ELMO3, KCNJ16, C14orf180, DCBLD1, KRTAP2-1, DNAJC7, GRAMD1A, ALDH8A1, NEK6, OSR1, OAS3, SNAI2, PCDHB13, SAA2, DMRTA2, DAPK3, NEDD4L, CHID1, DMKN, SYNC, ZBTB21, ACSL3, S100A9, ABL2, CIMAP1B, LSMEM1, MAP3K1, ATF7, CD177, KRT34, PCDHB2, H1-6, SLC16A5, STX11, CHI3L2, SHISAL1, SH2D3C, SNUPN, DRC11, GSG1, XRCC6, ADAM33, KLB, FGFBP2, NHERF1, SH3BP2, SOSTDC1, NRAP, TUBA4B, IQCJ-SCHIP1, RRAD, SYNE1, SLC14A1, VARS2, SPAG6, NEDD4, CD58, KRT85, SEMA3B, EDNRB, SLC5A1, KRT75, CYP21A2, TES, TSPYL4, FAM110A, CUEDC2, GLP2R, TPRG1, KRTAP26-1, ADPGK, TNXB, ENC1, IL40, SPATA12, CHIA, LOXL3, AVPI1, SLCO4A1, ARMC3, SLC39A8, CACNA1F, TM4SF18, NPY1R, ZNF267, TNNC1, FGF20, FSCN1, TFDP2, LAMA4, SYNPO, NID1, PANX3, FAM135B, TMEM225, OPTC, OLFML3, USP44, TP63, GPR55, ABCG1, QSOX1, MYF5, SLC26A4, HMX2, ARHGEF7, OSR2, PPP1R17, EEF1D, SLC47A2, LAIR1, SPATA2L, RASSF2, SRPRB, PYCARD, SHISA6, IRX3, ESRP2, C1QL1, ZP3, HDAC9, C22orf15, PRRT1, IFI16, OR10G4, ARL6IP5, BACH1, DEFB113, CD274, EVPL, SEMA3G, OR2C3, CHRNE, COLEC11, LRRC32, AKAP12, JMJD1C, MIDEAS, SRSF3, TNFRSF6B, DPYSL2, HEMGN, BEGAIN, CXCL6, TRIP10, KCNAB1, LMX1A, RNF182, BICRAL, CLEC3A, ASB10, ANK1, MGP, DUSP6, SMOC2, GAL, IL12B, CEP164, BIRC7, MYPN, ENDOU, SLC25A45, RBM41, FYN, SLC24A5, KRT5, RAPGEF4, SUN1, CLCNKA, GZF1, POU2F1, FYB1, SPRR1B, SLA, WHRN, AKT2, ITGA7, MCF2, MCCD1, PRKAG3, TGFBR1, TLX1, CYB5R3, KRTAP17-1, LZTS3, CYB561, DCPS, CYP17A1, IVL, PTGDR, CTTN, ARPP21, IMPA2, DLL1, MYBPH, CD164L2, SLC38A8, RNF187, CHI3L1, CSTPP1, WDR6, TRIM41, AP5B1, FNDC11, MSMP, CRACR2A, NEXN, IL6, PLAAT5, GRIK4, ID3, NPTXR, CLEC11A, CFAP251, MYO15A, FPR3, PDZK1IP1, WWC2, FOXF2, HTRA4, PYM1, MUSTN1, ICAM5, GDNF, UNC45A, FGF1, ACSM5, WFDC6, CCDC62, SHANK2, TMEFF1, NCEH1, SYNPO2, C17orf58, SPACA4, LARP1, CD7, JTB, PRDM11, ANXA8L1, H4C1, PNMA2, OBSCN, SDHAF1, JAZF1, PLA2G3, GCLC, LINGO4, IFNGR2, NAV2, PRKD1, DONSON, OST4, TWIST1, DLK2, RHOU, KCNH2, ALDOB, CILP2, RD3, ZNF385B, ETS1, SLC22A1, SIGLEC15, ZNF239, CSF1, PIK3CG, R3HDM2, BTBD19, MUC6, BID, KANK2, GPRC5A, PODXL2, OCSTAMP, NFYB, ZNF212, CYP3A5, UBXN11, LNPEP, DOK1, MRPL55, TAFA3, MYLK2, C4B, COL23A1, HDAC11, MARCKSL1, ITPKC, AANAT, BTG2, CAPS, CDK5, EPGN, SFRP5, P3H4, PHLDB1, DGLUCY, ZMAT4, OR10J1, CCN2, AFDN, MISP, TNNC2, DLG2, RORC, CEP135, COLGALT2, PLAAT4, SUN2, LCP2, MC3R, DHRS4, TSPAN10, KCTD7, TP53INP1, SP7, GPR108, IRS1, CBFB, TSPAN7, EFR3A, COL1A1, RIN2, CNKSR1, FAS, ARSI, KIZ, IL27RA, ENPP3, UCN3, ZBTB32, HLA-DPA1, SPDEF, CFAP299, COLQ, SLC22A4, TMEM174, IRF8, TLR1, RDH5, SMG6, PNPLA2, PMEPA1, KCNU1, POU2AF3, CCDC91, NKIRAS2, ABTB3, MAGI2, RARRES1, ZNF436, DUOX2, MARVELD1, PPP1R13L, RHOJ, DVL1, JDP2, NPEPL1, WFDC11, TRIM40, SLC29A1, SCAMP4, WHR1, FRMD1, BTC, FZD6, KLHL2, BLCAP, TSPAN32, B3GNT7, LAMB3, CDT1, IP6K3, TNIP2, JPH2, PITPNM3, APC, RASSF5, CLMP, SIT1, SLC36A2, ISYNA1, FRMD4B, LTC4S, TEKTL1, AKAP19, GARIN5B, CPA1, TMEM37, CALML6, EDARADD, CLDN16, GREM1, KRTAP24-1, CHRNB1, PTTG1IP, EIF2AK4, RNPS1, EGFLAM, WBP1L, DEF6, FAM170B, KCNIP3, PCDHAC2, SPRR2D, CLCF1, SMG9, GATM, CCM2, LDLRAD4, GPR75, GAS7, C16orf96, GPR179, MARK2, PLD6, HKDC1, KIFC2, COMP, FLNC, RFFL, B3GNT8, UPK1B, HRAS, OPRPN, LIN28B, NRBP2, GFI1, STAG3, PYCR1, PLEC, TAS1R3, DOCK9, IMMP2L, IL22RA1, RAET1E, DLX3, CSN3, BTG3, RNF103-CHMP3, ADCY6, NPHS2, AMPD2, COMMD3-BMI1, CD248, COX6B2, FAM184A, RAB4A, TEF, PLEKHN1, HDGF, MSX2, LYRM9, RASAL2, ERRFI1, C2CD2, CMIP, KRT23, NPW, BPI, SIRPG, SLC4A8, NFIC, COL12A1, PAXBP1, FAABTP, SMIM3, AGER, C2CD4A, NFATC3, C4A, DTNA, TNS3, TNFSF8, BTNL2, COPS9, AKR1C2, MYOZ3, DMBT1, SMPD4, DHX16, NME2, STEAP4, KRTAP1-5, TRIP4, NPBWR2, OXCT1, FCHSD1, LDLR, MAFG, BUD31, SEMA5B, CTDSP1, LTF, HIGD1C, CLIC2, TMEM131L, DEFB115, UGT2A3, PFKM, PYGB, CDC42EP1, DOT1L, ZDHHC17, VEZF1, DMBX1, ARL8B, STON2, GRB10, CABP2, GJC2, FBXO44, CCDC8, LAYN, SOX2, SH3BGRL3, CAV2, PROC, GRIA1, NOX4, PRDX1, GPT2, LCAT, HIPK3, PEBP4, PCK1, OR2F2, ZHX3, TBXT, RHOBTB1, CACNB2, WNT10A, DCAF4, SERPINA5, ADAM32, POMC, SPHK1, NUMB, TSC22D2, HNRNPH2, SAA1, LRMDA, C8orf58, SMCO4, TPRN, ASIC4, CD96, SLC44A3, GRAMD2B, FOXL1, GPATCH8, STK3, KCNT1, C6orf15, PLEKHG7, OR6T1, SEMA3A, ABCC12, CRY2, LGALS3BP, DESI1, PDE4DIP, BHLHE22, CBY2, SYT11, C10orf90, FGF11, PGLYRP3, BICC1, HPSE, SLC16A14, C8A, IL1B, DUSP3, CACNA1S, UNKL, TMEM232, EXOC3L4, CD109, PPP2R5C, PLCZ1, DHRS9, CLMB, CAPG, MYH10, AFAP1L2, FOXD2, KIR3DL1, CSPG4, USP46, KRTAP4-9, GALNT15, ERMAP, KRTAP9-8, COL1A2, SHISA2, GLDN, RHBDL3, TP53AIP1, SYN3, FNDC9, DPF1, DTWD2, LYZL4, POU2AF2, GIMAP4, CCDC80, HOXA2, VIM, OPRM1, KRT78, LRRC8C, ADCY3, HLX, TLE6, LGALS12, NOC2L, TMEM212, OR6Y1, LACTB2, DNMT3A, NINJ2, MUC2, NRROS, CORIN, MYOZ2, PDE6B, LBH, KDM2B, SCNN1B, NGF, COLEC12, NOTCH3, ANKRD53, LY6G6D, PEAR1, KRTAP12-4, MRPS28, VSIG4, GLIS1, ELF1, LAG3, SBSN, UCN, VAX2, MX2, EPS8L1, DEFB1, PCGF5, TNFAIP2, KNCN, SELPLG, ATP2C1, QTGAL, NNAT, KRT6A, CIMIP4, ATXN7L2, CREB5, ITPRID1, FGL2, LYNX1, MGAT4C, ITGAE, IGSF6, SCD, IZUMO1, STEAP2, GMPR, RASSF9, MAGED1, DAB2IP, RBFOX3, ARL4C, COL16A1, GREB1, OR10X1, SLC39A7, CFAP45, CLDN25, DTHD1, MTMR11, SNRK, DNAH2, ADORA1, TRIP6, ADPRHL1, BATF, APOM, CFAP97D1, LIMK1, LPXN, OR4D2, SPPL2C, TAGAP, LTBP4, ARRB1, SMU1, IPO5, COMT, PNMT, TREM2, USP54, RASAL1, MYO1C, LIN9, WFDC3, MYO18A, FAM187B, COMMD3, BCAS4, KRT4, SSC5D, VWA3B, WFIKKN1, NUDT4, WSB2, MAFA, CUL7, CSRNP1, CLEC1A, FOXG1, GAB2, FAM8A1, DLG1, CSF2, C1orf210, PXDNL, PHLDA2, GRHL3, MAPK10, CATSPERB, NRARP, KAZN, NCOA7, POTED, SH3RF2, LMO3, TLR5, TCERG1L, GPR75-ASB3, ZNF438, YPEL4, DHH, POMGNT1, SDHAF3, TTLL6, CDC42EP3, ATP6V1E2, PRR29, CEP85L, ATP10A, EPSTI1, THAP4, ZFAT, KRT8, FAM217B, MMRN1, DISP1, ATP6V1C1, POLR1G, DERL1, GAS2, GRB7, ABR, CDHR5, CCDC63, PTPRK, GPD2, MGAT3, CCDC198, PLXNB2, AP1G1, SRGAP2, HGS, CCR7, KRT32, AIRE, ST14, TAB3, RTL3, ITGBL1, DHX15, ANO3, MSI2, SALL4, RNF112, SLAMF8, RAPGEFL1, SLC41A3, DOCK3, ACVRL1, GJB2, AK4, IGF2R, TTC22, DNAH12, MBD4, SORBS2, FMOD, RTKN, ALS2CL, ANO6, KRTAP4-7, BFSP1, ESM1, GNG2, VSTM5, APOBEC3B, CCDC117, TRIM2, TNFRSF18, KCTD17, CILP, KRT2, MBP, SPDYE4, APOLD1, ZBTB7C, NDRG1, RBP5, LHPP, CMKLR2, NODAL, CSNK2B, TRAK1, SPMIP8, STK10, CEP97, LRRC27, DCDC2B, SENP8, FMNL1, FOXO1, CRISPLD2, IL18, SH2D4A, PDLIM4, GSDMC, RNASE7, LRP11, ACAP3, PRKCZ, COMMD1, ACOT7, PRR15L, AP2M1, WDR90, TBR1, EXOC3L1, BLVRA, CNTFR, C4BPA, BCL7C, LDB3, KHK, EMX2, RAB17, AQP9, BEST1, UACA, MPP4, RUNX1T1, SPRR4, AFF3, CLEC3B, OVCH2, CEBPA, SAA2-SAA4, C6orf132, ADIRF, CLDN11, ELANE, CRY1, PEAK3, SLC20A2, IL32, GABBR1, P2RY6, POC5, MMP19, FRMD6, MEOX1, NR1I3, LIME1, ZNF280D, HSD3B7, DEGS2, ZMYND10, PCYT2, ARHGEF19, PRC1, TSPOAP1, TMCO6, CITED4, ADGRD1, PRM1, IL17REL, MFAP2, PSORS1C1, DLGAP1, CRYM, LASP1, NADK, SGCA, SLITRK2, FERMT3, TEX26, OR4A16, HTR1D, ADAT3, CHRM5, ACSL1, PLEKHS1, PIK3C2B, COL18A1, PROCR, DUSP8, UGT2B7, CASQ1, TGFBR3, HLA-DQA1, PDE4D, RUNX1, HHATL, PIWIL2, FARP1, TMEM88, KCNA2, LMO7, SULT2B1, RUNX2, REC8, PLA2G2A, TGIF1, HAPLN1, TM4SF1, NXPH2, ADAMTS19, SDK2, PTPN7, INSR, UQCC5, RFX8, DNAI2, NEUROD6, PAM, PDE4A, CD70, ICAM2, CDKL2, BRD4, GGH, MTSS2, ZBTB16, DCD, NTRK1, PAPPA, CARD11, PRPF6, ATP1A4, PRDM10, FGD4, SERPINA12, COL2A1, PHACTR2, SIX2, VPS52, LSM3, PALLD, INTS12, AMBRA1, TRIB2, SYBU, TNNI3, MRPS30, FXYD3, KLHL40, PSMB9, PRKD2, DIO2, DLX4, CD38, COQ8B, CNP, OTOL1, SGIP1, HLA-DMB, LMO2, PLXNA4, PISD, LMO1, HEYL, ERI1, EPPK1, MCMDC2, CNTNAP4, TNFSF10, SV2A, STON1-GTF2A1L, CHD3, CHST6, P2RX6, GAL3ST4, EVX1, TEX15, PCTP, DRD4, CXCR5, ST3GAL4, AQP1, KCNE3, MTHFD1, CRACDL, PDYN, SLAIN1, CD74, ATF3, CNIH1, FOXJ1, TRIM69, DST, CADM3, JUP, ZNF22, HCAR1, PAXX, TMEM95, CDK16, TOM1L1, CALHM5, GLA, SETX, VPREB1, ATL1, MKX, PRDM6, CTRB1, STX1B, DCT, MCM3AP, MRPL34, SYNDIG1, CD180, PSD3, TCEA2, WDR59, SAMD13, C3AR1, SMOC1, NMNAT2, IFITM1, ASCL2, SNX2, CA9, RFT1, ZNF92, ST6GALNAC2, C11orf21, KRTAP1-1, FRMD8, BAG3, RPS6KL1, APOL6, AKR1E2, SPACA5, LMNA, REG3G, PLEKHA4, SORT1, TMEM237, RPH3AL, IPO9, MGARP, ZP1, H4C4, RNF208, ORC2, DUSP29, DLEC1, ABRA, ZSWIM6, EHD4, DGKA, SESTD1, GATAD2B, MIA, CRIP1, SPATS2, MTIF3, SYT5, GLIS3, SPPL3, ST3GAL1, CX3CL1, NALCN, CCDC83, ALOX12, KDF1, NCCRP1, GRAMD1B, KCNS1, GON4L, PIGV, CCRL2, RADX, SLC25A47, SLPI, SCRG1, CDC42SE1, ARMH1, PIK3R1, CD40, FAM20B, VANGL1, FERD3L, ATXN7L1, CCL5, TMEM252, FGD5, MIA2, GPX3, BCAT1, DXO, DHRS12, SOCS3, TRIL, PAPPA2, CXCL10, UXS1, TACC2, SBK2, MAP3K8, MYH7, AQP6, SERPINA1, TREM1, MTHFSD, CLU, TANC1, TMEM235, ELMO1, P2RX7, ZNF83, DDAH1, SPRR3, GRAMD2A, SPON2, VPS18, MYOG, MYBPC1, TRABD, THBS4, DMAP1, PDE10A, ABHD8, ALAS1, PRX, IL1RN, KIAA1671, MYH1, CFAP95, MEFV, GJD3, CELF3, PGA3, PDIA6, GSDMD, LHFPL2, LGI1, FRAS1, IL17RD, TLR4, KRT17, APOBEC3G, HOMER3, PODNL1, PPT2, PALM2AKAP2, TNPO1, S100A5, YBEY, CA4, RHOD, TMEM145, OPN1SW, TMEM204, CLDN15, ENKUR, AQP10, SIGLEC1, TCF21, ARHGEF3, HHAT, MDC1, SPRED2, GOLGA4, ANGPTL6, THRB, LY6D, LRRC56, SGK1, ESAM, ADAMTS4, ACOX2, MGAT4B, COX14, DEAF1, MCC, IL11RA, FBXL22, FOXP1, TYSND1, FXYD7, ARHGAP45, SLC35G2, AARS1, TRAPPC8, CYP2F1, FPR2, ZNF844, H2BC26, HES5, IL18BP, KRTAP3-1, GARIN3, CXXC5, NIBAN2, STUM, MMP27, SLC6A19, EVI2A, BEST3, CCL15, TRIO, KRT31, RGMA, CYP26C1, GGT1, TBC1D21, LMF1, SLC2A2, GPR62, BRF1, DBH, LFNG, IL12RB1, NOTO, CLN5, APCDD1, FAM180B, C1orf198, GREP1, THEM5, CDH26, ATP1A1, TNNI2, XKR9, NUDT4B, HMOX1, EIF4G1, PLA1A, DPH1, SLC44A4, C10orf71, GFAP, INPP5A, SLC4A1, LCN2, ANXA6, PSMD5, SLC71A1, THUMPD2, AMPD3, IL23R, EMB, GEM, AGTR1, MITF, FRK, HHIPL1, C15orf61, ARAP1, OR10H2, DHRS7, RPSA2, NOD2, CTSK, RGS22, MYF6, SERPINA6, HAUS1, TEX12, DDAH2, RRAGB, SLC16A3, PTH2, STAB2, ARHGAP42, TRIM6-TRIM34, TGM3, CTXN3, SLC1A2, ERN1, GPER1, PTK6, C3, CETN1, APOC1, CTF1, CD300LB, ESCO2, RNASE2, PIEZO2, MMP13, ACP6, LPP, RNH1, M1AP, TRIM29, SDCBP2, ISG20, CARD14, SPATA31E1, EGF, PRXL2A, DLL4, TCIM, SLC23A1, SEMA3F, KDM3B, GNE, DNTTIP1, ACP3, GPR84, IFRD1, ALX4, DLGAP2, EPS15, TIMP3, ACACA, SP9, VWA1, STAP2, SGCG, CNGA3, LRRN4, EIF5A2, PPDPFL, LRRC15, MMRN2, RAB29, LOC728743, HCRTR1, ADAM10, CACNG1, LPCAT2, PAN2, LARP4, SCARF1, FCMR, OCIAD2, PHPT1, MATR3, KRT83, ALDH3A1, BTBD3, ZNF215, TNF, TXNRD2, CABLES1, WAC, HOXA1, ALDOC, C1QTNF8, LGR6, SAXO4, EVX2, CORO6, E2F4, ANGPT2, SH2D2A, TMEM100, RAB19, MPPE1, ANOS1, CLDN12, ELK4, TANK, ARHGAP24, MYEF2, FAM124B, THSD7A, TMEM92, SH2D4B, PMAIP1, CDKN1C, APOH, CPNE5, RORA, VWA2, TAF5, CHST9, PARG, ITIH6, OR6P1, SMIM5, TRIM10, MTO1, PAK6, LIMCH1, POU6F1, C1orf35, ENAH, MYMK, FABP5, AJUBA, KLF8, SLC52A3, SLC4A2, CHN2, TMEM185B, SPMIP10, TXNDC15, LMNTD1, SMPD2, SLC19A1, LYRM2, KLC2, FAM167B, MAP1LC3B2, WIPF1, PRR4, ENPP6, SUSD2, FGFR2, PHF11, SGK2, SLMAP, WNT10B, GBX1, DLX6, HCRT, TRIM22, CLSTN3, PPAN, ATL3, GRXCR1, TMEM253, CALCRL, ADCY2, CCR2, HSPG2, MGAT1, DENND2B, FMN1, SGMS2, KRT26, LRRIQ4, KCNE1, FAM111B, NNMT, PPAN-P2RY11, LIPA, TBC1D9B, FAM228B, TRIM59, AIF1L, OR5D13, MYH15, FXYD1, NFIA, OTX2, PHYHD1, CAVIN1, LEFTY2, PLEKHG6, RTBDN, LAMA2, NGFR, ZC3H12D, ANGPTL5, CLPSL2, PCDHGC3, OBP2B, PARVG, PRSS54, CXCL5, C10orf105, EEF2, SOX15, SELENBP1, TUBB, GALNT6, RRP1B, SAMD9, RIPK1, SEC14L4, PPP1CC, SBSPON, MXRA5, SCT, ASPH, DPYSL5, MT1G, FBN3, PRR5-ARHGAP8, NISCH, SP6, SLC67A1, BDKRB2, DPEP1, RP1L1, NPAS2, C2CD4D, PSTPIP1, VWF, ZDHHC12, SSH1, S100A4, TRIM6, HNF1A, THY1, KY, NDUFAF3, LNX1, NT5C2, BRICD5, CD81, CARD6, NFATC1, NHERF2, SLC45A4, VGLL4, PGA5, KRT19, ROBO4, TGIF2, HMOX2, PAOX, CD59, CPNE2, SPOCK3, TRIM15, DCN, HTRA1, DRD3, GUK1, SOCS5, TREH, MOV10, ACCSL, WNT1, VCX2, TSKU, H6PD, CLUL1, EDIL3, GPR88, HHIP, TAS2R20, NXF1, TACR2, RFLNA, SCRN1, S100A14, GSPT1, NAV1, MBL2, RTP4, ADAMTS12, RNF39, C2orf81, TAS2R1, ATP5F1A, NPR3, PHETA1, BBS2, PKD2, LCMT1, NCAM2, SCML4, TGFBI, SLC10A6, H1-1, TRPM1, PDE1A, TH, CRIM1, MAL2, TOX2, FBXW7, MAP9, TBX10, FAM9A, TAGLN, TRIB1, MTA1, CCL18, ITGB4, CD93, FBLIM1, CHST2, SEC31B, STK24, CKMT2, FSCN2, SLC22A17, HERC5, ITGA4, ANKMY2, IBTK, UPRT, PHLDB2, DCHS1, WWP2, ITGA10, CHCT1, NEURL3, PRKAA2, GSTCD, SZRD1, SDK1, PLXNB1, CSTB, MGST2, ABCA6, MAL, CD276, SEC14L1, TMEM182, PRKCG, TBX2, DTYMK, SCUBE1, HPD, CDH13, FOSL1, MUC12, CDH11, BATF2, NOTCH4, CD34, SRGN, CCL2, ZBTB18, ABHD17C, RHBDF2, CALHM3, SLC43A3, TSSK3, EDDM3A, HSF2BP, METRN, ELAVL4, CTHRC1, KIF7, CPM, DYNLT4, DDR1, DNASE1, RANGAP1, ASAH2B, CIZ1, HOXD10, GALK1, KCNIP1, H3C1, NAPG, IGF1, FAM124A, CCDC25, IZUMO1R, LRRN2, HLA-DMA, TLE2, NEDD1, DAPL1, TRIM34, PSMA4, KCNS3, MYOM1, FGF19, CARD16, SLC34A1, IL31RA, SPATA32, FLI1, IL1RAPL1, KCNJ2, TNNT3, PROKR1, GALNT12, CYP27B1, SKIL, FTH1, PLCH2, CCR10, SLC38A2, FITM1, AGXT, NBL1, APBA2, EPHX2, KIRREL3, RNF144B, CCDC141, GPBAR1, SS18L2, NCKAP5, SLC45A1, TRAF6, TMEM98, HLA-DRB1, MICAL2, SPEM1, FKBP5, AFAP1, DCC, SRRM3, MGST1, LIMD1, AIM2, FAM131A, COBL, CREM, CASP8, HLA-DPB1, TINAGL1, ITPKB, BMP4, AXIN2, ADAMTS15, PRKACA, FABP4, NT5DC2, TMEM121, EFHD1

Column: gm444-S1.XLSX-RA-NL-ABCC12
Genes (294): ZNF92, GRM8, APOH, ANK1, TRAK1, TMEM50A, GIMAP4, CD74, EVX2, ZNF658, MYO1G, TAB3, DALRD3, CHI3L1, CCDC22, CTDSP1, CNKSR1, LFNG, APBA2, UNC45A, KRTAP26-1, ADAMTS12, IL12RB1, KRTAP17-1, OR4A16, SCN3B, TRIP6, LRRC8C, H4C4, DCAF4, LAMB3, MYL9, LY9, MAGED1, SLC41A3, HTRA1, TSPAN32, RBM41, BLCAP, CDK16, GLIS1, FBN3, CEP164, SCT, GLP2R, LYRM2, CDH11, SP9, ANO3, SLC7A2, HSPA2, RUNX1, SLC16A3, VARS2, ARMH1, CLIC2, HCAR1, PRKCZ, EPS8L1, GAB2, BAG3, RAB4A, SALL4, LTC4S, APOL6, OCIAD2, CEP97, LAIR1, GLA, DEGS2, IL1RN, SOX15, SLC38A8, PAXBP1, LRMDA, UPRT, SDHAF1, SDHAF3, BTNL2, LHPP, DESI1, PLEKHS1, RUNX1T1, SLC39A7, OR10J1, TCF21, NPTXR, FSCN1, MIA, CHRNB1, ENPP3, BATF2, RRAGB, C11orf21, FAM124A, FCHSD1, HPSE, C15orf61, SRGAP2, SAA1, KRTAP12-4, EDIL3, ATP1A4, GPR55, MAPK10, BRICD5, DRD3, MGAT5B, PTGDR, PEAK3, PARVG, NDUFAF3, ZNF638, AIM2, OR10X1, RFLNA, CLMP, CHIA, MMP3, ABCG1, PRDX1, RPL26L1, RD3, TMOD4, ITPKC, SYNC, CACNA1F, CHRNB4, COQ8B, PRSS54, MSX2, MARCKSL1, CFAP251, CPM, CACNA1E, NHERF2, C3AR1, MUC6, RHOBTB1, FOXC1, ZDHHC12, ZNF267, MYF5, ESM1, CD300LB, PDIA6, CD40, RUNX2, NKIRAS2, PRR4, PSMA4, TMEM232, REG3G, PLA2G3, TSC22D2, TMEM174, SPDYE4, TGIF1, MID1, OR10H2, SHISAL1, TNFRSF18, CAV2, DTYMK, LHFPL2, TMEM37, TNS3, PARG, TCEA2, H6PD, CDH26, SERPINA6, GAS7, NOD2, ERVFRD-1, COL9A3, POU2AF2, JTB, CDKL2, VCX2, CPA1, TPRG1, CCDC83, KLB, POTED, BMP6, PDE4A, SRRM3, SCNN1B, NEURL3, HHATL, P2RY6, SOCS3, ASCL2, ANXA8L1, ARL4C, CLEC12A, OBSCN, HDAC11, TBX10, KLK11, CYSLTR1, MEFV, NIBAN2, IFNGR2, LYNX1, MICAL2, SPAG6, DTWD2, GFAP, SLC52A3, ZNF83, ICAM5, IPO5, DNAJC7, MSMP, EPSTI1, C1orf210, CNGA3, SFRP5, CXCL10, XRCC6, EDARADD, FGF1, FAM187B, LPCAT2, VEPH1, TREM2, SLC22A17, HNF1A, OPRPN, PPP2R2B, MS4A3, LTBP4, DDAH2, TOX2, G6PC1, SCML4, TCERG1L, SPACA5, SORBS2, SEC14L4, TRAPPC8, C1QTNF8, FTH1, TBPL2, PLCB2, PLEKHG1, ZNF280C, NOTCH4, CSF1, FOXL1, PRKCG, CSGALNACT1, PLEC, OST4, EEF2, RADX, VAX2, PRDM11, AFAP1L2, ALDOB, HNRNPH2, KRT17, CCM2, C1orf198, MCF2, LRRC56, S100A4, WDR6, CLN5, TBX2, CA9, ZC3H12D, TNNI2, RGMA, EGFLAM, STK10, HRAS, FCRL6, VPREB1, MC3R, KIR3DL1, CARD16, CBFB, ADAMTS19, LMO3, TAP1, EPS15, MXRA5, SLAMF8, SUSD2, EMX2, DPF1
